Source: Rummagene, which extracts columns of genes from supplementary tables. Genes are given as human symbols even where the study used another organism, and not in the table's order.

Genes (7): EGR1 KDM4B KDM6B KLF9 THAP1 TP63 UBTF
Column: 13073_2021_Article_917.nxml--Phenotype
Caption: examine enriched intervals containing ChIP-seq derived coordinates for up to 437 transcription factors (Table **6**)  Transcription factor binding site interval enrichment resultsAHIKDM6BTHAP1KLF9TP63Average desaturationUBTFAverage SpO2EGR1KDM4BMin SpO2Per90

Genes (11): ARMCX3 C16orf90 EPHX4 IPCEF1 MRPS33 NELFCD OR5K2 S100A16 SLC22A8 TVP23B ZZEF1
Column: 13073_2021_917_MOESM1_ESM.xlsx-Table_S6-Unnamed_1; 13073_2021_917_MOESM1_ESM.xlsx-Table_S6-Unnamed_2
Caption: the higher sample size in the imputed data. We report results including at least **1**  Additional file 1: Table S1. NHLBI TOPMed Consortium. Table S2. NHLBI TOPMed Consortium Sleep Working Group. Table S3. Pairwise Phenotype and Covariate Correlations. Table S4. MMSKAT gene-based multiple-population results (p < 0.01). Table S5. MMSKAT gene-based population-specific results (p < 0.01). Table S6. Lead MMSKAT result variants. Table S7. Single-variant analysis results for lead loci. Table S8. Lookups of previously reported GWAS results. Table S9. MetaXcan imputed gene expression results. Table S10. Lead genes in multiple MetaXcan results. Table S11. GIGSEA KEGG pathway results. Table S12. GIGSEA MsigDB transcription factor binding site enrichment results. Table S13. GIGSEA MsigDB miRNA binding site enrichment results. Table S14. Sliding window analysis transcription factor binding analysis enrichment. Table S15. Lead sliding window analysis results

Genes (152): ABCC8 ACOX3 ADGRA2 ADGRF4 AKR1C1 APBB1 APMAP AQP5 ASB16 ASIC3 ATG16L2 AUTS2 BLTP3A BPIFB4 BPNT2 BRD3 BRICD5 BRSK1 C17orf107 CALML4 CASP1 CCND1 CD300LF CD36 CDC34 CDRT15 CHRNE COMMD5 CPED1 CYB561 DCT DEPDC7 DRC3 DRC7 DRG2 EFCAB13 ERV3-1 FABP2 FBXO24 FGL2 FOXN3 GALNT15 GALNT8 GDAP1 GID4 GLT8D1 GNL3 GOLGA7B GP6 GXYLT1 HERC5 HMCES ICAM2 IDH3A IRF4 KDM7A LMBR1 LONP1 LRRC14 MEGF8 MILR1 MIMS1 MMRN2 MOSPD3 MPHOSPH6 MS4A7 MUC22 MYEOV MYL4 NCOR1 NDUFA8 NEK4 NOS2 NOTCH4 NSUN6 NYAP1 OBI1 OTUD7A PCGF6 PDE6G PDZRN3 PEMT PIK3IP1 POLR1C PPP1R16A PROM1 PRPSAP1 PTPN12 RAB37 RASD1 RECQL5 RNF157 RNF185 RPP40 RPRML RTL10 RYBP SAMSN1 SERPINF2 SFI1 SIGLEC10 SKP1 SLC22A17 SLC25A37 SLC4A2 SNRPB2 SNRPC SNRPN SNURF SNX10 SNX31 SOX4 SPATS2 SPCS1 SQLE SREBF1 SRL SRXN1 STARD10 STEAP2 TACC3 TBC1D9B TCF7 TCL1A TFR2 THAP7 TIMM8B TMEM129 TMEM191C TNFSF9 TNIP2 TOM1L2 TRAPPC6A TRIM36 TSPAN31 TTC39B UVRAG VARS2 VAV2 VKORC1L1 WDR25 WWTR1 ZDHHC6 ZMIZ1 ZNF33A ZNF34 ZNF592 ZNF70 ZNF703 ZNF775 ZNF827 ZNF83
Column: 13073_2021_917_MOESM1_ESM.xlsx-Table_S10-Unnamed_2

Genes (441): ADNP AFF4 AHR AR ARID1A ARID1B ARID2 ARID3A ARNT ARRB1 ASCL1 ASH2L ASXL1 ATF2 ATF3 ATF4 ATF7 ATRX BACH1 BACH2 BATF BCL11A BCL3 BCL6 BCLAF1 BCOR BDP1 BHLHE22 BHLHE40 BMAL1 BMI1 BMPR1A BRCA1 BRD1 BRD2 BRD3 BRF2 CAVIN1 CBFA2T2 CBFB CBX1 CBX2 CBX3 CBX4 CCNT2 CDK2 CDK6 CDK7 CDK9 CDX2 CEBPA CEBPB CEBPD CEBPG CEBPZ CHD1 CHD2 CHD4 CHD7 CHD8 CIITA CLOCK CREB1 CREB3 CREB3L1 CREBBP CREM CRY1 CSNK2A1 CTBP1 CTBP2 CTCFL CTNNB1 CUX1 CXXC4 DAXX DDX20 DEAF1 DEK DIDO1 DNMT3B DPF2 E2F1 E2F4 E2F5 E2F6 E2F7 EBF1 EED EGLN2 EGR1 EHF ELF1 ELF5 ELK1 ELK4 ELL ELL2 EP300 EPAS1 ERG ESR1 ESR2 ESRRA ETS1 ETV1 ETV4 ETV6 EZH1 EZH2 FANCL FLI1 FOS FOSL1 FOSL2 FOXA2 FOXJ2 FOXK1 FOXK2 FOXM1 FOXO1 FOXP1 FOXP2 GABPA GATA1 GATA2 GATA3 GATA4 GATA6 GATAD1 GFI1B GRHL2 GSPT2 GTF2B GTF2F1 GTF3C2 HBP1 HCFC1 HDAC1 HDAC2 HDAC3 HDAC6 HDAC8 HDGF HEXIM1 HHEX HIF1A HINFP HMBOX1 HMGN3 HNF4A HNF4G HOXA9 HOXB13 HOXB7 HSF1 ICE1 ICE2 ID3 IKZF1 IRF1 IRF2 IRF3 IRF4 IRF9 JARID2 JMJD1C JMJD6 JUN JUNB JUND KAT2A KAT2B KDM1A KDM4A KDM4B KDM4C KDM5A KDM5B KDM6B KLF1 KLF13 KLF3 KLF4 KLF5 KLF6 KLF9 KMT2A KMT2B L3MBTL2 LDB1 LEF1 LMO2 LYL1 MAF MAFB MAFF MAFK MAX MAZ MBD1 MBD2 MBD3 MED1 MED26 MEF2A MEF2B MEF2C MEIS1 MEIS2 MIER1 MITF MLLT1 MLLT3 MNT MTA1 MTA2 MTA3 MXI1 MYB MYBL2 MYC MYCN MYNN MYOD1 NANOG NBN NCOA1 NCOA2 NCOA3 NCOR1 NCOR2 NELFA NEUROD1 NFATC1 NFE2 NFE2L2 NFIC NFKB1 NFKB2 NFKBIA NFRKB NFYA NFYB NIPBL NKX2-1 NKX2-2 NKX3-1 NONO NOTCH1 NR1H2 NR1H3 NR2C2 NR2F1 NR2F2 NR2F6 NR3C1 NR4A1 NR5A2 NRF1 NRIP1 NSD2 OCA2 ONECUT1 PALB2 PAX5 PAX6 PAX8 PBX2 PBX3 PCGF2 PDX1 PGR PHF8 PIAS1 PKNOX1 PML POU2F1 POU2F2 POU4F2 POU5F1 PPARG PPARGC1A PRDM1 PRDM14 PRKDC PROX1 PTTG1 PYGO2 RAD21 RAD51 RARA RB1 RBBP5 RBP2 RBPJ RCOR1 RELA RELB REST RFX1 RFX2 RFX5 RNF2 RUNX1 RUNX1T1 RUNX2 RUNX3 RXRA RYBP SAP30 SATB1 SETDB1 SFMBT1 SGF29 SIN3A SIN3B SIRT6 SIX2 SIX5 SMAD1 SMAD2 SMAD3 SMAD4 SMAD5 SMARCA4 SMARCB1 SMARCC1 SMARCC2 SMC1A SMC3 SMC4 SNAI2 SNAPC1 SNAPC4 SND1 SOX11 SOX13 SOX2 SOX6 SOX9 SP1 SP2 SP4 SPI1 SPIB SREBF1 SREBF2 SRF SSRP1 STAT1 STAT2 STAT3 STAT5A STAT5B SUPT20H SUZ12 TAF1 TAF2 TAF3 TAF7 TAL1 TARDBP TBL1X TBL1XR1 TBP TBX21 TBXT TCF12 TCF25 TCF3 TCF4 TCF7 TCF7L2 TEAD1 TEAD2 TEAD4 TERF1 TERF2 TFAP2A TFAP2C TFAP4 TFDP1 TGIF2 THAP1 THAP11 TLE3 TOP1 TP53 TP63 TRIM22 TRIM24 TRIM28 TWIST1 UBN1 UBTF USF1 USF2 USP7 VDR WRNIP1 XBP1 YAP1 YY1 ZBED1 ZBTB11 ZBTB16 ZBTB33 ZBTB7A ZC3H11A ZC3H8 ZEB1 ZEB2 ZFP36 ZFX ZHX1 ZHX2 ZKSCAN1 ZMIZ1 ZMYND11 ZNF143 ZNF165 ZNF175 ZNF197 ZNF207 ZNF24 ZNF263 ZNF274 ZNF318 ZNF384 ZNF584 ZNF589 ZNF592 ZNF639 ZNF644 ZNF740 ZNF750 ZNF766 ZNF83 ZNF92 ZZZ3
Column: 13073_2021_917_MOESM1_ESM.xlsx-Table_S14-Unnamed_1

Paper: PMC8394596
